Paper: PMC11057410
Source: Rummagene, which extracts columns of genes from supplementary tables. Genes are given as human symbols even where the study used another organism, and not in the table's order.

Column: crc-23-0411.nxml-TABLE_1-Unnamed_1; crc-23-0411.nxml-TABLE_1-Unnamed_2
Genes (13): AXL, CCNE2, OSMR, CYP1B1, MYL9, COL1A1, LRP1, MFAP5, CXCL12, MMP14, DCN, LTBP2, MMP2

Column: crc-23-0411-s03.docx-0-Gene; crc-23-0411-s03.docx-0-Ensemble_ID
Genes (101): COL6A3, COL5A2, F3, SERPINE1, ITGB5, FN1, LTBP2, CXCL12, HTRA1, VPS37B, CCDC80, TGFBI, SPARC, MMP2, SIX1, GREM1, TEX14, ADAMTS2, HBEGF, MFAP5, IGFBP3, ACTN1, GNB3, COL4A1, TNC, IGFBP7, GSTP1, LOX, MXRA5, FBLN1, MYL9, ITGA11, COL8A1, CDH11, COL4A2, PXDN, CXCL8, AEBP1, COL3A1, SMAD3, LAMA4, NRP1, THBS1, COL6A1, FOSB, OSMR, TUBA1A, CCN1, EDIL3, NR4A2, CAVIN1, DUSP1, CREB3L1, CYP1B1, COL12A1, MAP3K8, IL1R1, NFKBIZ, TNS1, TGM2, SPOCK1, FLNC, ADAMTS1, NR4A1, COL5A1, PAPLN, THBS2, ITGA5, LAMB2, AXL, PTX3, POSTN, VCAN, LUM, SULF1, SERPINH1, ADAM12, TPM1, COL1A1, CCN2, KLF11, COL1A2, TUBB6, COL6A2, LAMB1, BGN, LOXL2, DCN, GJA1, ITGAX, PDGFRB, CEMIP, CD99, IGFBP4, MMP14, LRP1, FBN1, MAP4K4, COL16A1, CCNE2, ZFP36L1
